Paper: PMC3115693
Source: Rummagene, which extracts columns of genes from supplementary tables. Genes are given as human symbols even where the study used another organism, and not in the table's order.

Column: v1.xml-Table_2-Genesymbol
Genes (15): CNTNAP3, DUX4, CDH12, FAM90A7, TYW1, PRIM2, HYDIN, SPDYE1, FAM86B2, GSTT1, DPP6, PARG, NOTCH2, PDE4DIP, GRM5
